Paper: PMC6473030 (part 2 of 2)
Source: Rummagene, which extracts columns of genes from supplementary tables. Genes are given as human symbols even where the study used another organism, and not in the table's order.

Column: Table_7.XLSX-Jensen_Tissue_Enrichment-Unnamed_61
Caption: Interestingly, when performing enrichment analyses of the list of genes encoding such 80 proteins (**Supplementary Table 7**)  Click here for additional data file
Genes (9): TNRC6A NFATC1 EIF4G1 PAN3 DNMBP DCDC2 TARBP2 PCDHB16 TNRC6C

Column: Table_7.XLSX-Jensen_Tissue_Enrichment-Unnamed_62
Caption: Interestingly, when performing enrichment analyses of the list of genes encoding such 80 proteins (**Supplementary Table 7**)  Click here for additional data file
Genes (8): PAN3 MAFF NFE2L2 ERP44 TNRC6C NFATC1 TARBP2 AGO2

Column: Table_7.XLSX-Jensen_Tissue_Enrichment-Unnamed_63
Caption: Interestingly, when performing enrichment analyses of the list of genes encoding such 80 proteins (**Supplementary Table 7**)  Click here for additional data file
Genes (8): PHOX2B TNRC6B TNRC6C MAFF PCDHB16 ERP44 DNMBP AGO1

Column: Table_7.XLSX-Jensen_Tissue_Enrichment-Unnamed_64
Caption: Interestingly, when performing enrichment analyses of the list of genes encoding such 80 proteins (**Supplementary Table 7**)  Click here for additional data file
Genes (8): AGO2 EIF4G1 PAN3 TNRC6A DNMBP ERP44 TARBP2 PCDHB16

Column: Table_7.XLSX-Jensen_Tissue_Enrichment-Unnamed_65
Caption: Interestingly, when performing enrichment analyses of the list of genes encoding such 80 proteins (**Supplementary Table 7**)  Click here for additional data file
Genes (7): MAFF TNRC6C AGO2 DNMBP PAN3 AGO1 NFE2L2

Column: Table_7.XLSX-Jensen_Tissue_Enrichment-Unnamed_66
Caption: Interestingly, when performing enrichment analyses of the list of genes encoding such 80 proteins (**Supplementary Table 7**)  Click here for additional data file
Genes (7): TNRC6B TNRC6A MAFF PCDHB16 AGO1 PAN3 ERP44

Column: Table_7.XLSX-Jensen_Tissue_Enrichment-Unnamed_67
Caption: Interestingly, when performing enrichment analyses of the list of genes encoding such 80 proteins (**Supplementary Table 7**)  Click here for additional data file
Genes (7): TNRC6A NFE2L2 DNMBP PCDHB16 AGO2 MAFF EIF4G1

Column: Table_7.XLSX-Jensen_Tissue_Enrichment-Unnamed_68
Caption: Interestingly, when performing enrichment analyses of the list of genes encoding such 80 proteins (**Supplementary Table 7**)  Click here for additional data file
Genes (6): PCDHB16 NFE2L2 AGO2 AGO1 TNRC6B PAN3

Column: Table_7.XLSX-Jensen_Tissue_Enrichment-Unnamed_69
Caption: Interestingly, when performing enrichment analyses of the list of genes encoding such 80 proteins (**Supplementary Table 7**)  Click here for additional data file
Genes (5): TNRC6A MAFF AGO1 EIF4G1 AGO2

Column: Table_7.XLSX-Jensen_Diseases_Enrichment-Unnamed_4
Caption: Interestingly, when performing enrichment analyses of the list of genes encoding such 80 proteins (**Supplementary Table 7**)  Click here for additional data file
Genes (10): LRRK2 PABPC1 MSN IL2RG PTPRQ SETBP1 ROCK1 STAT5A STAT3 IL4

Column: Table_7.XLSX-Jensen_Diseases_Enrichment-Unnamed_5
Caption: Interestingly, when performing enrichment analyses of the list of genes encoding such 80 proteins (**Supplementary Table 7**)  Click here for additional data file
Genes (15): EZR CFTR HSP90AA1 IL4R IL13 SEMA6D PAIP1 CDH11 JAK3 PIM1 TMEM200A JAK2 STAT3 STAT5B IL4

Column: Table_7.XLSX-Jensen_Diseases_Enrichment-Unnamed_6
Caption: Interestingly, when performing enrichment analyses of the list of genes encoding such 80 proteins (**Supplementary Table 7**)  Click here for additional data file
Genes (9): STAT6 LRRK2 IL13 JAK2 PIM1 STAT5B STAT3 CFTR MYH13

Column: Table_7.XLSX-Jensen_Diseases_Enrichment-Unnamed_7
Caption: Interestingly, when performing enrichment analyses of the list of genes encoding such 80 proteins (**Supplementary Table 7**)  Click here for additional data file
Genes (8): STAT6 RHOA IL13 JAK2 NFATC1 JAK3 PHOX2B KEAP1

Column: Table_7.XLSX-Jensen_Diseases_Enrichment-Unnamed_8
Caption: Interestingly, when performing enrichment analyses of the list of genes encoding such 80 proteins (**Supplementary Table 7**)  Click here for additional data file
Genes (6): DICER1 RHOA CDH4 JAK2 JAK1 JAK3

Column: Table_7.XLSX-Jensen_Compartments_Enrichment-Unnamed_4
Caption: Interestingly, when performing enrichment analyses of the list of genes encoding such 80 proteins (**Supplementary Table 7**)  Click here for additional data file
Genes (14): AGO4 MSN MRPS16 MYH8 IL4 STAT3 PIM1 ROCK1 STAT5A EZR NHERF1 DICER1 LRRK2 HSP90AA1

Column: Table_7.XLSX-Jensen_Compartments_Enrichment-Unnamed_5
Caption: Interestingly, when performing enrichment analyses of the list of genes encoding such 80 proteins (**Supplementary Table 7**)  Click here for additional data file
Genes (22): DICER1 IL4 AGO2 ROCK1 ERP44 IL4R PTPRQ NEU1 STAT3 PABPC1 CDH4 MSN EIF4E ADAP1 AGO4 AGO3 MRPS2 STAT5B EZR MYH13 JAK2 LRRK2

Column: Table_7.XLSX-Jensen_Compartments_Enrichment-Unnamed_6
Caption: Interestingly, when performing enrichment analyses of the list of genes encoding such 80 proteins (**Supplementary Table 7**)  Click here for additional data file
Genes (25): PTPRQ HSP90AA1 PABPC1 EIF4E RXYLT1 AGO1 JAK2 EZR PAN3 STAT3 SERPINH1 DICER1 MRPS10 AGO2 MRPS16 JAK3 IL13 BACE2 PIM1 SEMA6D IFI30 STAT5B KIF13B IL4R MRPS6

Column: Table_7.XLSX-Jensen_Compartments_Enrichment-Unnamed_7
Caption: Interestingly, when performing enrichment analyses of the list of genes encoding such 80 proteins (**Supplementary Table 7**)  Click here for additional data file
Genes (27): IL13 MRPS5 CFTR LRRK2 MGST2 IL2RG KEAP1 KIF13B AGO2 STAT6 PABPC1 AGO1 JAK2 IL4R STAT3 MSN LRP3 ROCK1 HSP90AA1 TNRC6A JAK3 MRPS6 EIF4E TARBP2 SEMA6D EIF4G1 RHOA

Column: Table_7.XLSX-Jensen_Compartments_Enrichment-Unnamed_8
Caption: Interestingly, when performing enrichment analyses of the list of genes encoding such 80 proteins (**Supplementary Table 7**)  Click here for additional data file
Genes (23): EIF4E JAK3 STAT6 PAIP1 STAT3 RHOA ROCK1 EZR TARBP2 MSN MRPS2 AGO2 IL2RG SEMA6D IL13 NFE2L2 MRPS5 JAK2 AGO1 SERPINH1 KEAP1 IL4R JAK1

Column: Table_7.XLSX-Jensen_Compartments_Enrichment-Unnamed_9
Caption: Interestingly, when performing enrichment analyses of the list of genes encoding such 80 proteins (**Supplementary Table 7**)  Click here for additional data file
Genes (22): IL13RA1 EIF4G1 JAK3 TNRC6A JAK1 RHOA AGO1 CDH11 LONRF1 MRPS10 IL2RG KEAP1 STAT3 NFE2L2 CFTR MSN EIF4E IL13 DICER1 STAT6 JAK2 EZR

Column: Table_7.XLSX-Jensen_Compartments_Enrichment-Unnamed_10
Caption: Interestingly, when performing enrichment analyses of the list of genes encoding such 80 proteins (**Supplementary Table 7**)  Click here for additional data file
Genes (22): MSN IFI30 DICER1 PAIP1 KEAP1 PABPC1 AGO1 APH1A IL13 IL2RG NFATC1 IL13RA1 TNRC6A EIF4G1 IL4 SERPINH1 JAK3 TARBP2 JAK1 CFTR JAK2 EIF4E

Column: Table_7.XLSX-Jensen_Compartments_Enrichment-Unnamed_11
Caption: Interestingly, when performing enrichment analyses of the list of genes encoding such 80 proteins (**Supplementary Table 7**)  Click here for additional data file
Genes (14): PIM1 TNRC6A FOXL1 RHOA STAT6 MSN EIF4G1 MRPS6 EZR MYH13 IL13RA1 JAK1 IL2RG AGO2

Column: Table_7.XLSX-Jensen_Compartments_Enrichment-Unnamed_12
Caption: Interestingly, when performing enrichment analyses of the list of genes encoding such 80 proteins (**Supplementary Table 7**)  Click here for additional data file
Genes (11): AGO1 MRPS5 STAT6 TNRC6B IL2RG KIF13B JAK2 JAK1 APH1A EZR RHOA

Column: Table_7.XLSX-Jensen_Compartments_Enrichment-Unnamed_13
Caption: Interestingly, when performing enrichment analyses of the list of genes encoding such 80 proteins (**Supplementary Table 7**)  Click here for additional data file
Genes (10): EZR JAK3 STAT6 NFE2L2 RHOA IL4 JAK1 TARBP2 ZDHHC3 JAK2

Column: Table_7.XLSX-Jensen_Compartments_Enrichment-Unnamed_14
Caption: Interestingly, when performing enrichment analyses of the list of genes encoding such 80 proteins (**Supplementary Table 7**)  Click here for additional data file
Genes (13): GABRE IL13RA1 PAN3 STAT6 NHERF1 SOCS5 APH1A IL4 TNRC6A JAK3 JAK2 SETBP1 NFE2L2

Column: Table_7.XLSX-Jensen_Compartments_Enrichment-Unnamed_15
Caption: Interestingly, when performing enrichment analyses of the list of genes encoding such 80 proteins (**Supplementary Table 7**)  Click here for additional data file
Genes (10): CDH4 JAK2 TNRC6B JAK1 RHOA PABPC1 IL4 EIF4E AGO2 STAT6

Column: Table_7.XLSX-Jensen_Compartments_Enrichment-Unnamed_16
Caption: Interestingly, when performing enrichment analyses of the list of genes encoding such 80 proteins (**Supplementary Table 7**)  Click here for additional data file
Genes (6): AGO2 IL13RA1 JAK2 RXYLT1 NHERF1 EIF4E

Column: Table_7.XLSX-Jensen_Compartments_Enrichment-Unnamed_17
Caption: Interestingly, when performing enrichment analyses of the list of genes encoding such 80 proteins (**Supplementary Table 7**)  Click here for additional data file
Genes (5): BACE2 EIF4E JAK3 LRRTM2 HSP90AA1

Column: Table_7.XLSX-Jensen_Compartments_Enrichment-Unnamed_18
Caption: Interestingly, when performing enrichment analyses of the list of genes encoding such 80 proteins (**Supplementary Table 7**)  Click here for additional data file
Genes (7): JAK1 CFTR IL4R AGO1 GABRE CDH4 NFE2L2

Column: Table_7.XLSX-Jensen_Compartments_Enrichment-Unnamed_19
Caption: Interestingly, when performing enrichment analyses of the list of genes encoding such 80 proteins (**Supplementary Table 7**)  Click here for additional data file
Genes (6): EZR NFE2L2 JAK1 CDH11 TNRC6A STAT3

Column: Table_7.XLSX-Jensen_Compartments_Enrichment-Unnamed_20
Caption: Interestingly, when performing enrichment analyses of the list of genes encoding such 80 proteins (**Supplementary Table 7**)  Click here for additional data file
Genes (5): LRRTM2 MRPS2 JAK2 TNRC6B JAK1

Column: Table_7.XLSX-Biological_Process_Enrichment-Unnamed_4
Caption: Interestingly, when performing enrichment analyses of the list of genes encoding such 80 proteins (**Supplementary Table 7**)  Click here for additional data file
Genes (24): DICER1 PAN3 STAT3 JAK2 IL4 MSN STAT5A BACE2 PABPC1 STAT6 MRPS16 CDH4 LRRK2 TNRC6C EZR IFI30 KEAP1 APH1A ERP44 ROCK1 NHERF1 HSP90AA1 STAT5B JAK3

Column: Table_7.XLSX-Biological_Process_Enrichment-Unnamed_5
Caption: Interestingly, when performing enrichment analyses of the list of genes encoding such 80 proteins (**Supplementary Table 7**)  Click here for additional data file
Genes (30): TNRC6A MRPS2 RHOA SOCS5 EZR BACE2 NFATC1 PAIP1 JAK2 IL13 DCDC2 TARBP2 NFE2L2 EIF4G1 JAK1 KIF13B LRRK2 CDH11 STAT3 IL2RG STAT5B CFTR KEAP1 PHOX2B MSN JAK3 HSP90AA1 PIM1 PABPC1 ROCK1

Column: Table_7.XLSX-Biological_Process_Enrichment-Unnamed_6
Caption: Interestingly, when performing enrichment analyses of the list of genes encoding such 80 proteins (**Supplementary Table 7**)  Click here for additional data file
Genes (27): JAK3 NFATC1 DICER1 TNRC6A EZR IL2RG NFE2L2 CFTR JAK1 SERPINH1 STAT3 DCDC2 MSN CDH11 EIF4E LONRF1 TNRC6B PCDHB16 EIF4G1 MRPS10 LRRK2 PIM1 JAK2 HSP90AA1 MRPS6 RHOA ROCK1

Column: Table_7.XLSX-Biological_Process_Enrichment-Unnamed_7
Caption: Interestingly, when performing enrichment analyses of the list of genes encoding such 80 proteins (**Supplementary Table 7**)  Click here for additional data file
Genes (22): NFE2L2 EIF4G1 MRPS5 IL4R RHOA NFATC1 JAK1 SOCS5 PHOX2B STAT3 IL2RG JAK3 PAIP1 DICER1 EZR TNRC6B TNRC6A MSN FOXL1 CDH11 MRPS6 JAK2

Column: Table_7.XLSX-Biological_Process_Enrichment-Unnamed_8
Caption: Interestingly, when performing enrichment analyses of the list of genes encoding such 80 proteins (**Supplementary Table 7**)  Click here for additional data file
Genes (13): DICER1 EZR TNRC6B JAK2 EIF4G1 STAT3 JAK3 SOCS5 FOXL1 TARBP2 JAK1 MRPS5 NFE2L2

Column: Table_7.XLSX-Biological_Process_Enrichment-Unnamed_9
Caption: Interestingly, when performing enrichment analyses of the list of genes encoding such 80 proteins (**Supplementary Table 7**)  Click here for additional data file
Genes (5): JAK1 EIF4G1 IL13 JAK3 DICER1

Column: Table_1.xlsx-ASD-associated_genes_SFARI-List_of_ASD-associated_genes_retrieved_from_the_SFARI_Simons_Foundation_Autism_Research_Initiative_web_site_https_gene_sfari_org
Caption: can be mined on the EnHERV website. Three lists of cognition/behavior-related genes were assessed (**Supplementary Table 1**)  Click here for additional data file
Genes (86): CACNA2D3 CHD2 POGZ KATNAL2 MED13L MYT1L DEAF1 SMARCC2 SHANK3 SPAST TRIP12 GRIN2B IRF2BPL CNOT3 MBOAT7 SCN9A TCF20 WAC KMT2A BCKDK SRSF11 CHD8 ASXL3 TBR1 PHF3 MAGEL2 NCKAP1 CIC BAZ2B DSCAM PTEN PTCHD1 CUL3 DDX3X ADNP GABRB3 NLGN3 FOXP1 CTNND2 ANK2 CACNA1H RANBP17 ARID1B KDM5B SLC6A1 UBN2 CUX1 TAOK2 RIMS1 ILF2 SRCAP GRIP1 DYRK1A CNTNAP2 SYNGAP1 TBL1XR1 ANKRD11 SETD5 SHANK2 USP7 WDFY3 UPF3B CNTN4 BCL11A GRIA1 RELN CACNA1D KDM6A KMT5B MET LEO1 GIGYF2 ERBIN NRXN1 INTS6 TNRC6B SCN2A USP15 MECP2 MED13 DIP2C KAT2B TRIO ASH1L NAA15 KMT2C

Column: Table_1.xlsx-ID-associated_genes-List_of_intellectual-associated_genes_retrieved_from_Konchike_et_al_Am_J_Hum_Genet_2016_Jan_7_98_1_149-64_doi_10_1016_j_ajhg_2015_11_024
Caption: can be mined on the EnHERV website. Three lists of cognition/behavior-related genes were assessed (**Supplementary Table 1**)  Click here for additional data file
Genes (638): NHS KAT6B MGAT2 SMS TBC1D20 ATP6V0A2 MAOA NLGN3 NDUFS1 COG8 ZNF526 MCCC2 HAX1 FANCD2 HLCS NDUFS8 CRBN THRB SOS1 CRPPA TGFBR1 COL4A2 PDSS1 FUCA1 SKI RARB GALT MANBA TGIF1 PEX10 UBR1 PECR SETBP1 PEX11B NRXN1 COL18A1 SRCAP CREBBP ALG2 CHKB PTDSS1 DEAF1 PNP HPD COQ8A PPOX L1CAM DPAGT1 ASXL1 FIG4 TUBB2B GJC2 FOXG1 PTPN11 KCNQ2 AP1S1 FMR1 UBE2A PHF6 MOCS2 GNAO1 ARHGEF6 PEX12 TMCO1 TECR INPP4A RAB40AL NDUFS4 MBD5 RPL10 ALG3 PEPD KRABD4 TCTN3 ERCC3 GRIN2A POMGNT1 SYNGAP1 PAK3 COL4A1 LIG4 AP3B1 KANSL1 BCAP31 GLI2 SHANK3 DARS2 PLCB1 CTDP1 CCDC88C IDS GLDC CA8 PRODH ANK3 IDUA ACSL4 COG6 TM4SF20 RAB27A SMC1A MED17 SMOC1 FTO MAGT1 CA2 COG1 GRM1 WDR81 NSD1 ACOX1 TRIM32 KIFBP SCN1A BBS10 MBTPS2 RMND1 BBS12 GATM HPRT1 MRPS22 MMADHC SHH ZNF592 CCBE1 MAP2K1 BBS2 SFXN4 STT3A GPC3 COQ2 BBS5 AGA PEX1 TGFBR2 ETHE1 DBT RAF1 RELN ADSL EIF2S3 PYCR1 IL1RAPL1 ANKRD11 LZTFL1 WDR45B TTI2 SNAP29 KMT2D ACO2 DYNC1H1 TREX1 TIMM8A ACAD9 NDST1 PCNT VRK1 BRWD3 EMX2 MOCS1 PIGN COG7 SDHA FGFR1 GNS MCCC1 ERCC4 FKRP ALG9 SMPD1 MT-CO1 CASP2 ASCL1 DLG3 MID1 RAB39B RALGDS ZBTB40 KDM6B MTRR JAM3 GALE BRAF HCFC1 KIF5C DEPDC5 SLC6A8 SHOC2 RNASEH2B AP4E1 GRIK2 ARL13B TMEM231 ACVR1 HEPACAM AGTR2 MED23 KMT2A NLGN4X COQ5 POLR3A SRPX2 MMUT ARID1B LAMA2 GUSB AP1S2 CACNA1G TMEM67 MAT1A ERCC5 MED13L NR2F1 PDSS2 ZNF674 GRIN1 NDUFA12 ANKH CTNNB1 WDR62 SMARCB1 BSCL2 SMC3 GSS MKKS ADAR PDHA1 NSDHL CDH15 SOBP ROGDI POLR3B MLYCD KIF7 ALG6 PRMT9 STIL SERAC1 FH APTX ATP7A EIF2AK3 PC SLC12A6 EP300 SCAPER SHROOM4 RIT1 DHCR24 HDAC8 PIGO ZCCHC8 DMD FGFR3 TSPAN7 MAN1B1 DHCR7 GK ALG12 B4GALT1 TRAPPC11 PCDH19 RAD21 MVK UPF3B TAF2 CCDC78 BCOR ORC1 POMT1 ARX NKX2-1 MID2 B4GALNT1 BCKDHB MGME1 RPGRIP1L DNMT3B SLC35A3 SGSH ATP1A2 PAFAH1B1 GDI1 AKT3 KIF2A B3GALNT2 TSC1 NECTIN1 KCNK9 AIFM1 PNPT1 HYCC1 INPP5E IER3IP1 COX10 MPLKIP CCNA2 POMGNT2 TBC1D24 TUBA1A DNAJC19 ZNF41 CEP152 OPHN1 PQBP1 SLC17A5 LINS1 BUB1B ERCC2 SRD5A3 NDUFS3 FRY ALDH5A1 MCPH1 PTCHD1 KDM6A KCNT1 GLI3 SZT2 RAB18 NF1 PTCH1 TSC2 MCOLN1 TUSC3 SHANK2 AP4B1 PMM2 NAA10 ARHGEF9 GATAD2B UPB1 MEGF8 ACSF3 NAGLU RBBP8 CDKL5 ST3GAL5 BBS4 XPA SLC25A1 SMARCA4 TBC1D7 MPDZ CYB5R3 SLC33A1 SYT14 MT-CO3 FRAS1 AHCY PNKP CPAP HCCS ANO10 CHD8 SURF1 HDAC4 DPM1 SLC35C1 MPDU1 DKC1 MED12 RGS7 GFAP WNT1 AK1 COLEC11 ADK RAB3GAP2 CC2D1A PEX6 SIL1 EPG5 TMEM135 ACTB ZNF81 PORCN DPYD CLIC2 AIMP1 KRAS HSD17B10 D2HGDH RNASEH2C ERCC8 SIX3 SYN1 GAD1 DYRK1A SDHB FLNA TCF12 CEP290 PRKRA BBS1 AHI1 SPRED1 ASPA NAGA B4GALT7 PIGT PGAP2 HUWE1 CNKSR1 AMT HERC2 ENTPD1 TRAPPC9 DARS1 DMPK ERLIN2 AP4S1 CHD2 BCKDHA LARGE1 MYO5A BBS9 ATP6AP2 SCAMP4 SCN8A GPHN ASL ZEB2 SLC9A6 ALG1 GMPPA PAX6 VPS13B H3-4 ESCO2 MICU1 TRMT1 UBE3A LAMP2 LAMA1 PRRT2 GNAS CEP135 RABL6 KPTN ERCC1 GABRB3 SOX2 PIGV ELOVL4 LAMC3 FGFR2 SPTAN1 TPI1 SCO2 BLM MYCN NEXMIF PIK3R1 TTC8 ZC3H14 PDHX RBM28 NDUFV1 RPS6KA3 AGPAT2 DHFR FKTN IGF1 NPHP1 SMARCA2 COX15 NDE1 NDUFS2 PRPS1 AUTS2 NDP MAP2K2 PACS1 ACTG1 TMEM237 HRAS SLC35A2 VLDLR WDR45 CASK FGD1 NIPBL ALDH18A1 ZIC2 LAMB1 NDUFS7 KDM5C CDK5RAP2 NTRK1 ZC4H2 ATP2A2 MECP2 ABCD1 RAI1 TH PGK1 KCTD7 PEX13 PRKCG IQSEC2 PEX7 SYP MT-CO2 ATRX KIF11 PDE4D HESX1 GNPAT MEF2C CBS FOXP1 L2HGDH SOX3 CPLANE1 SALL1 PUS1 OCLN CAPN10 PIK3CA SOX10 GCSH GTF2H5 ARL14EP CDON MAGEL2 EEF1B2 CNTNAP2 SUOX GCH1 CTCF SLC25A15 NDUFA1 LRPPRC PHGDH DCX ABCD4 SLC25A22 SLC31A1 DLD SC5D CDK6 NDUFA11 TMEM165 NLRP3 LARP7 DDHD2 PLP1 ABCC9 MMAA RNASEH2A B3GLCT STXBP1 CC2D2A PARP1 MAN2B1 PTEN ELP2 TAT UBE3B MT-ATP6 MT-ND5 DIP2B GMPPB GRIA3 FTSJ1 ARFGEF2 OCRL NEU1 PEX5 ADGRG1 ERCC6 CACNA2D2 KDM5A DDX59 CUL4B IFT172 AP4M1 ALG13 SLC4A4 PANK2 KCNJ11 STAMBP MTR AUH PEX26 BBS7 GAMT ALDH3A2 POMT2 FASN CHD7 DHTKD1 CEP41 BCS1L ABHD5 HOXA1 EFTUD2 TCF4 RAB3GAP1 POC1A EHMT1 CACNA1C ZNF711 NBN ST3GAL3 NSUN2 SCN2A ARL6 SLC2A1 UBR7 AFF2 ADNP MMACHC SLC16A2 ASPM SOX5 OFD1 PRSS12 GON4L PIK3R2 SMAD4 ZFYVE26 ZDHHC9 NALCN ATR RFT1 LRP2 PHF8 ARID1A DYM FBXL4 TUBB4A ASCC3 STRA6 TBR1 TUBG1 SATB2

Column: Table_1.xlsx-Shizophrenia-associated_genes-List_of_schizophrenia-associated_genes_retrieved_from_Ma_C_et_al_Tranl_Psychiatry_2018_Mar_15_8_1_67_doi_10_1038_s41398-018-0114-x
Caption: can be mined on the EnHERV website. Three lists of cognition/behavior-related genes were assessed (**Supplementary Table 1**)  Click here for additional data file
Genes (229): SLC12A4 SHMT2 KCNJ13 RGS6 VRK2 UBE2B ANKRD44 ARHGAP1 HRC RIMS2 ITIH3 GRIN2A REEP2 MAD1L1 MMP16 TCF20 NAB2 GATAD2A ALMS1 CLP1 PSKH1 KIFBP ATXN7 MEGF6 ADAMTSL3 MLXIP PLCH2 SDF2 SAV1 TLE1 CNKSR2 FLRT3 INO80E RIMS1 ATP2A2 EP300 PCDHA4 OGFOD2 GSDME LYRM1 OSBPL3 HCN1 GRIA1 CSNK2B DCP2 H3C7 CHRNA5 RAB28 CDC25C SULT2B1 AKT3 ABCB9 H2AC17 CLCN3 PCCB BACE1 CACNB2 CENPT ZNF804A CD14 UCHL1 MEF2C ASPHD1 BRD4 PSMB10 RAB31 PIGK SLITRK5 PTPRF ELAPOR2 STAG1 NCAN MAN2A1 CNTN4 ZSCAN31 ETF1 INA FES PLAA DUS2 GNB4 SF3B1 PBRM1 DNAJB14 PCDHAC2 MAGI1 CENPM NEK4 BOLL IRF3 P4HB DGKI HARS1 CEP170 PLCB2 NMB EGR1 TCF4 PAX3 GRM3 CDS1 NCAPH2 RTN4 CTNND1 PSMD6 KMT5A CKB MTRFR GRAMD1B HIRIP3 PAAF1 KCNV1 FTCDNL1 PCDHA3 ACD RCN1 SLC35G2 FURIN WBP2NL SFMBT1 H2BC13 SERPING1 CTNNA1 FAM216A CALHM2 CACNA1I SEPHS1 HTR2A ANP32E LRRN3 NGEF ZC3H7B EPHB2 HSPE1 SMG6 PPP1R16B GPM6A MAPK3 IREB2 GNL3 KDM4A PCDHA2 CHRM4 DRG2 KDELR1 TBC1D15 NRGN CSMD1 NLGN4X ZNF536 PSMD3 ZNF446 TSNARE1 PSMA4 EPC2 RRAS SNAP91 TRANK1 BCL9 NEO1 TNIP2 DGKZ ZMAT2 CACNA1C LUZP2 ENDOG PLEKHO1 PFKL SNX19 PCDHA1 PCDHA7 SLC24A4 HSPD1 CHRNB4 KCNB1 SLC45A1 DRD2 ZDHHC5 SEPTIN3 PLCL1 SREBF2 RERE PCDHA6 H2BC11 ADAM15 RNF181 ACTR5 NMRAL1 DCUN1D4 LRP1 KALRN CHRNA3 BAG5 CHD9 DNM1 KATNB1 BRINP2 ARL3 FLRT2 PPP1R13B SLIT2 FUT9 OTUD7B BRD2 TSSK6 KCTD13 GLT8D1 UBE2O IGSF9B PCDHA8 DOC2A C11orf87 PCDHA10 R3HDM2 MBD5 RBBP6 MYO18B HS3ST2 ERCC4 SP3 SREBF1 PCDHA5 PCDHA9 PTN PRKD1 ADNP PITPNM2 BCL11B IK

Column: Table_2.XLSX-data_supp_2-List_of_the_79_human_genes_harboring_MER41_LTR_sequence_s_in_the_promoter_region_located_2_KB_upstream_the_TSS
Caption: humans, harbor a sense-oriented promoter-localized MER41 LTR sequence. On this list of 79 genes (**Supplementary Table 2**)  Click here for additional data file
Genes (77): REXO2 USP29 PTN GAMT RHOBTB3 C20orf202 IL19 DEAF1 MRGPRX3 PPP1R13L ACTR1B TUBA1B GEMIN6 MGA CEP290 AP1S1 RIMKLB TRIM27 SFT2D1 DZIP1 FLVCR1 CDCA7 NR1H2 SYNE1 ZNF8 PGGHG EXOC6 LRRC61 TVP23A COIL DNAJB7 NUP50 PSMG3 ST3GAL5 CDK2AP2 CD63 FDPS ZNF101 WDR19 UPP1 AIM2 ZNF302 DRAXIN CCDC136 CDH15 HAUS6 PBK DET1 PAEP GFRA4 KPNA5 NCOR2 ZNF550 ERAP1 PAPPA2 OCIAD2 GCSH ST7 KAT5 ZNF845 NENF SLC30A5 ZNF596 HSBP1 CFAP68 OLFM2 TRIM17 ZNF343 SLC25A37 ZNF140 ZNF616 BBS10 UAP1L1 DDX24 DDHD2 TEDDM1 YJU2

Column: fgene-10-00321.nxml--Gene_symbol
Caption: 2013. Other inherited disorders associated to the above identified TF genes are summarized in **Table 5**  Inherited disorders associated with genes coding for MER41 LTR-binding TFsSTAT1STAT3NFKB1CTCFYY1ESR1GATA4
Genes (7): CTCF ESR1 STAT3 GATA4 STAT1 YY1 NFKB1

Column: fgene-10-00321.nxml--Gene_symbols
Genes (9): DDHD2 GCSH CDH15 BBS10 CEP290 GAMT AP1S1 DEAF1 SLC25A37

Column: fgene-10-00321.nxml--TFs
Genes (32): TAL1 BATF FOS USF1 SRF CTCF ELF1 JUND NFE2 STAT1 ELK4 JUN NANOG SP1 EBF1 MEF2A STAT3 YY1 EGR1 GATA4 GATA6 NFKB1 SPI1 CEBPB JUNB POU5F1 FOSL1 GATA1 FOSL2 GATA2 ESR1 POU2F2
